Gene lists read by software from the paper's tables and supplementary files (Rummagene). Names were converted to human gene symbols, whatever the organism studied; row order is not kept.

Genes (7): ENO1 G6PD METTL14 IDH2 ZSCAN25 PCDHB14 CEP290
Column: fphar-14-1177405.nxml--Substances_and_genes

Paper: PMC10133567
